Paper: PMC6248975
Source: Rummagene, which extracts columns of genes from supplementary tables. Genes are given as human symbols even where the study used another organism, and not in the table's order.

Column: pone.0207575.s005.docx-0-Primer
Caption: **S1 Table**  List of primers used for qRT-PCR quantification and their sequences.(DOCX)  Click here for additional data file
Genes (15): AKT1 CAB39 CDKN2D CXCL16 DCX GFAP IL6R MAP2 MIF OSR1 POU3F2 PSMB8 RAB14 TNS4 TSC1
